Paper: PMC7803584
Source: Rummagene, which extracts columns of genes from supplementary tables. Genes are given as human symbols even where the study used another organism, and not in the table's order.

Column: aging-12-104199-s002.xlsx-Table_S1-Unnamed_1
Caption: A total of 307 human AGs (**Supplementary Table 1**)
Genes (306): A2M, ABL1, ADCY5, AGPAT2, AGTR1, AIFM1, AKT1, APEX1, APOC3, APOE, APP, APTX, AR, ARHGAP1, ATF2, ATM, ATP5PO, ATR, BAK1, BAX, BCL2, BDNF, BLM, BMAL1, BMI1, BRCA1, BRCA2, BSCL2, BUB1B, BUB3, C1QA, CACNA1A, CAT, CCN2, CCNA2, CDC42, CDK1, CDK7, CDKN1A, CDKN2A, CDKN2B, CEBPA, CEBPB, CETP, CHEK2, CISD2, CLOCK, CLU, CNR1, COQ7, CREB1, CREBBP, CSNK1E, CTF1, CTNNB1, DBN1, DDIT3, DGAT1, DLL3, E2F1, EEF1A1, EEF1E1, EEF2, EFEMP1, EGF, EGFR, EGR1, EIF5A2, ELN, EMD, EP300, EPOR, EPS8, ERBB2, ERCC1, ERCC2, ERCC3, ERCC4, ERCC5, ERCC6, ERCC8, ESR1, FAS, FEN1, FGF21, FGF23, FGFR1, FLT1, FOS, FOXM1, FOXO1, FOXO3, FOXO4, GCLC, GCLM, GDF11, GH1, GHR, GHRH, GHRHR, GPX1, GPX4, GRB2, GRN, GSK3A, GSK3B, GSR, GSS, GSTA4, GSTP1, GTF2H2, H2AX, HBP1, HDAC1, HDAC2, HDAC3, HELLS, HESX1, HIC1, HIF1A, HMGB1, HMGB2, HOXB7, HOXC4, HRAS, HSF1, HSP90AA1, HSPA1A, HSPA1B, HSPA8, HSPA9, HSPD1, HTRA2, HTT, IFNB1, IGF1, IGF1R, IGF2, IGFBP2, IGFBP3, IKBKB, IL2, IL2RG, IL6, IL7, IL7R, INS, INSR, IRS1, IRS2, JAK2, JUN, JUND, KCNA3, KL, LEP, LEPR, LMNA, LMNB1, LRP2, MAP3K5, MAPK14, MAPK3, MAPK8, MAPK9, MAPT, MAX, MDM2, MED1, MIF, MLH1, MSRA, MT-CO1, MT1E, MTOR, MXD1, MXI1, MYC, NBN, NCOR1, NCOR2, NFE2L1, NFE2L2, NFKB1, NFKB2, NFKBIA, NGF, NGFR, NOG, NR3C1, NRG1, NUDT1, PAPPA, PARP1, PCK1, PCMT1, PCNA, PDGFB, PDGFRA, PDGFRB, PDPK1, PEX5, PIK3CA, PIK3CB, PIK3R1, PIN1, PLAU, PLCG2, PMCH, PML, POLA1, POLB, POLD1, POLG, PON1, POU1F1, PPARA, PPARG, PPARGC1A, PPM1D, PPP1CA, PRDX1, PRKCA, PRKCD, PRKDC, PROP1, PSEN1, PTEN, PTGS2, PTK2, PTK2B, PTPN1, PTPN11, PYCR1, RAD51, RAD52, RAE1, RB1, RECQL4, RELA, RET, RGN, RICTOR, RPA1, S100B, SDHC, SERPINE1, SHC1, SIN3A, SIRT1, SIRT3, SIRT6, SIRT7, SLC13A1, SNCG, SOCS2, SOD1, SOD2, SP1, SPRTN, SQSTM1, SST, SSTR3, STAT3, STAT5A, STAT5B, STK11, STUB1, SUMO1, SUN1, TAF1, TBP, TCF3, TERF1, TERF2, TERT, TFAP2A, TFDP1, TGFB1, TNF, TOP1, TOP2A, TOP2B, TOP3B, TP53, TP53BP1, TP63, TP73, TPP2, TRAP1, TRPV1, TXN, UBB, UBE2I, UCHL1, UCP1, UCP2, UCP3, VCP, VEGFA, WRN, XPA, XRCC5, XRCC6, YWHAZ, ZMPSTE24
